Paper: PMC5122209
Gene lists read by software from the paper's tables and supplementary files (Rummagene). Names were converted to human gene symbols, whatever the organism studied; row order is not kept.

Column: fcell-04-00133.nxml--Primary_antibodies
Caption: Quantitative analysis for various cell surface markers (Table **1**)  Primary antibodies used in this studyMSCs CHARACTERIZATION MARKERSCD11bCD31CD34CD44CD45CD73CD90CD106
Genes (7): VCAM1, PECAM1, CD34, CD44, THY1, NT5E, PTPRC
